Source: Rummagene, which extracts columns of genes from supplementary tables. Genes are given as human symbols even where the study used another organism, and not in the table's order.

Genes (7): APC MCC OGG1 PTCH1 PTEN TP53 VHL
Column: anntransplant-24-223.nxml--Gene
Caption: on data in the literature, we grouped the analyzed microsatellites into 4 different panels (**Table 1**)  Microsatellites and panelsL-mycCMMOGG1VHLAPCMCCPTCHCDKN2A/p16PTENTP53DCC/SMAD4

Paper: PMC6500106
